Gene lists read by software from the paper's tables and supplementary files (Rummagene). Names were converted to human gene symbols, whatever the organism studied; row order is not kept.

Genes (1661): MAP7D2, ANGPT2, ADGRF4, AIF1, LONP2, TDG, PTEN, TBC1D4, CYB5R1, GREM2, CROCC2, SLC38A7, IL1R1, CBX2, INPP5A, ROCK1, FN3K, TNRC18, CSMD2, EFCAB11, ACSS3, LNPK, PREP, SLC68A1, SERPINB11, KIF4A, RAP1GAP, SERPINF1, RUNDC3B, ZNF133, PTPN21, DUOXA1, SPDYE2, OTOG, NWD2, NXPH1, PIANP, ZFC3H1, SYPL1, ZC3H10, SHLD1, FAM120C, ZSCAN16, CLTB, TXNDC17, FOXB2, CFAP107, EBF1, DNAJB5, ESPL1, ZNF559, PSEN2, NPAS4, GML, ATP1A4, TENM3, VWA5B2, TTC36, RTL5, ZNF543, UGT2B10, NAA16, SLC71A1, TTR, MLN, CLCN6, RNASEH1, RRN3, ERC2, LRRC69, C8A, C17orf67, FBXO27, RAG2, SRARP, USP17L1, RAX, ABHD18, SEC63, PNRC1, SLC18A3, DDR2, IL17A, CCDC142, DRAXIN, LSM11, HEATR3, ARHGEF10L, GLB1, KLK2, SCFD1, LINGO2, YIPF2, ARHGAP27, ITK, ACTR2, FUT5, CATSPERH, DDX17, SNX21, SLC39A12, PMPCA, DNAH7, BUB3, TLE4, MINDY4, FZR1, ZCCHC17, SLC38A2, FGD3, CYB5A, DYNC2I1, CHERP, MMP24, ATF3, MYADM, SPATA13, RNF182, ARID5A, SYCP3, PLBD2, NDUFA6, NOX4, ZNF729, ST7L, C8orf88, CSF2, RNASE1, HSPB6, DEFB136, ZNF282, LPAR4, IGLON5, CYP4A22, SLC24A4, CPXM1, CD53, CCZ1B, RFPL3, CNTN6, CEP95, NPY1R, PLAC8, FANK1, REG3G, IL17F, MGAT5, ADAM12, DHRS11, CALML4, CPT2, TSPEAR, SHLD2, TMEM223, RPL13, OSBPL8, CLTC, STXBP4, FIBIN, TBC1D2B, ALDH18A1, UBL3, NUDT16, GALM, RIT2, ACE, LARGE1, MPPED2, SYNDIG1, TRIM51, NUP42, RPS6KA2, ZNF692, SLC38A12, PMS2, PUDP, CEP55, LCP1, SDHA, CFAP184, ZNF521, SVBP, CD300LD, FBXW9, NIPSNAP2, VCY1B, RBM25, LURAP1, IST1, SPINT4, ZNF732, UHRF2, SLC35F1, ZNF544, LRRC27, TMEM203, FAM3D, CENPP, ETNK1, DUX4, ZBED4, DCDC2C, C11orf68, INAVA, C9orf153, MED27, CALB2, PCP4L1, SHLD3, LPCAT4, TNXB, PLEKHG4, CRIP1, PATE3, ACTN2, PRCD, GALNT6, COPG2, TGFBRAP1, NAGS, IGF2, SPRED1, JADE1, FAM8A1, PNLIPRP2, DMAC2L, ATRN, DEGS2, COL19A1, ZXDA, MRPS25, TRPM7, CALCA, RTCB, NFATC1, TRIM34, GUCA1C, ASGR1, ANKRD28, SVEP1, ALKBH3, PTCH2, SPON1, NCBP2L, DENND4A, SLC35A4, EXD3, CSNK2A2IP, DHRS12, CCDC74B, ADAM20, SLC37A2, LRRC74B, FECH, KRTAP3-1, STXBP5, OR10G4, TMC8, SNX8, TMEM184A, DAZ2, TSPAN31, RAB40C, ESRP1, LRRC74A, SPRY1, USPL1, C1S, C1orf210, PCDHA7, SCN1A, BRAT1, MLXIP, ZNF500, MYO3B, TNFRSF14, CFHR2, H2BC26, MINDY4B, ZNF468, CHAD, ZSWIM3, FAM20C, TROAP, ZNF487, PAX8, ZC3H14, SHC2, RELA, LTBP2, GK5, EFR3B, MGAT4D, MST1, KRT14, CCDC47, SNRPD3, GATB, CWF19L1, OSR2, KLHL18, OR8H1, ANKZF1, FGFR2, STIL, BTD, SYT10, CLEC3B, TARDBP, SNCB, ESRP2, ZNF420, TTC39A, FDX2, CCDC144A, SNED1, DCTN6, CLEC4M, TRIML1, ZBTB8A, OR4K15, SMIM10L2A, PILRA, CUX1, TPTE2, FGF9, NOTCH1, L1CAM, MZT1, AMH, ZNF708, WNK4, INSM1, SLC3A1, FLOT2, USP45, RNF122, SYNPO2, FAM135A, NAV1, GTF2B, AKAP17A, PCDH9, ARL9, AKAP14, DDX39A, HSF1, DNAH17, ZFR, MUC19, OR5P2, HEY2, UBE4A, PCDH1, OR11L1, EIF2A, DHX15, IL11RA, LPA, MOB1A, GPAT4, FAM120A, PREPL, KIF2A, MED18, SFMBT2, NYNRIN, ZNF519, PDE4D, FNDC3B, MCHR2, CD300C, INVS, LUM, STAC2, ZNF682, DUSP15, FOXR1, PLSCR2, VIT, NHS, BMF, OR1L8, RRP7A, GPSM1, POLD2, CYYR1, ATXN3, BSX, KDELR3, ANAPC15, FUZ, TOB1, LARP6, MTF2, ARMH1, CENPI, CYP21A2, PPP4R1, LCLAT1, KIF5B, CRB1, PURB, SP1, PACSIN2, NUP43, ACBD7, RPL15, IL10RB, GSTT4, RIC8A, TONSL, WNK1, CLTCL1, CRCP, MSANTD2, ITGA7, EIF3F, CIC, TRIP11, HES6, OR5L2, SETDB2, MARCHF7, DRC9, BCAR1, HTR4, RPS6KB2, CD164, ADGRD1, CCL21, CCDC152, COX7A1, BTBD8, ADAT1, RPS2, TRAT1, FAM47C, MRO, DHFR2, CREBRF, IFNL3, PAFAH1B2, RNF130, SYT15, MATN3, PYCR1, STT3B, FRZB, CAB39, FUCA2, SHOX2, NID1, DIPK1C, METTL23, DNAH14, ZNF442, WIPF1, SLC44A4, KCNJ10, HNRNPA2B1, GNA13, C6orf47, ZNF507, SNRPB2, SP5, CCNJ, KLC2, SERAC1, METTL2B, ACSM5, CPN2, PADI6, EPHA7, VWA3A, TMEM185B, CPN1, ZNF2, AK9, RHOT1, KRT84, BANP, CCND3, SLA, DBNDD1, SPACDR, CACNA1I, LRRC41, ACAD10, PRDM12, SEPTIN7, STAG3, FKBP1A, EPHA10, RAPGEF3, MPL, MAL, CNTNAP3B, CYFIP2, KAT7, GPATCH2L, MRGPRX2, ANKDD1B, ACTG1, SNX24, CFC1, VPS13B, TUBB1, CALD1, PAG1, TVP23A, USP20, PRPS2, CSF1, EIF5AL1, SUPV3L1, NDRG4, CC2D2A, PAPOLG, PHF24, ZNF746, SLC16A7, SLC6A3, ANKRD36, CEP43, CDR2L, SMAGP, SRSF2, SCAPER, RBIS, OR2AG1, AAGAB, MALL, TRPM4, OR8B3, EMX2, PRUNE2, AZIN2, MRGPRF, EOLA1, SLC22A8, PF4, FAM180A, MREG, TTC17, PDP2, SRSF10, PPP1R35, YWHAQ, CEACAM18, AP1G2, TRABD2B, SUPT4H1, BCR, PPP2R2A, FRMPD3, CRYBA4, FAM227B, SETD7, GZF1, RBM41, SLC41A2, PCDHA11, ORC4, TRIM71, RFX2, OR2T35, MGA, FOXL1, TBCB, NF1, UBASH3A, CGNL1, SMIM30, PPP1R21, ZNF676, SERF2, DUSP11, ARHGEF2, FGA, CHFR, LIN7B, ARHGAP30, ETV1, CENPL, PKD2L1, EMILIN3, RPS16, COQ10B, DMTF1, LCK, ETDB, CLEC2A, FRRS1L, CAPN7, CNTNAP1, SLC6A4, CATSPER4, ZNF354B, TADA2B, IARS1, SASS6, COQ2, ERAP2, CERCAM, ATP5F1B, DENND2D, NOTCH2NLA, NT5C1B, P2RX5, ZFHX3, MIER3, C4orf36, TPP2, FABP5, AGFG1, ATF7, SMG7, TAOK1, CCDC59, PYM1, AMPH, ZNF726, GCC1, MANSC4, CSE1L, DNAI4, SDR42E2, TRMT61A, HMOX1, ZNF266, MEIOC, PIGT, DMD, PTTG1IP, GSR, TECTA, MROH8, UPK3B, TSPAN10, ANGPTL2, DNAH3, GABRR1, ANKRD27, NRXN1, ZNF205, AKIRIN1, GGCX, STRN, ESR1, ZDHHC15, CRIP3, KCTD16, KLK8, ATM, HRK, RARA, CD226, GLUD2, CCDC24, SLC12A4, MCM7, TUBB, RNASEL, LMBR1, AGR3, LYPLA2, MTNR1B, PSG9, ZNG1E, ALX4, FRG1, PODNL1, FCRL1, SERTM2, CLIC4, RPUSD1, TAS2R43, MUS81, SREK1, KANK4, PEAK1, SNRPD2, EMB, FRY, FAM174C, RHEB, KRTAP5-9, MIA2, CLDN14, SNTA1, DEFB130A, MRPL51, HMBOX1, CAMK2D, DTX4, CRYBA1, FHIP1A, TLK2, LHB, VGLL2, MBD2, CCDC8, DSCC1, MYLK, LPL, USP42, MTCH1, ZNF257, WASHC2A, SOWAHA, LPIN1, OR6Y1, TMBIM1, LRRC51, CFAP91, ADAMTSL4, VPS8, ZDHHC21, ABHD17A, TTC14, PAXBP1, TOP1, CCDC89, COIL, SLIT3, MBNL1, PPM1M, KAT6B, PTGER3, PCDHB9, GOLGA8A, PHF23, GIMAP6, RBM23, TOR1AIP2, KRABD4, IFT81, RDH11, CLEC7A, DNAAF6, SBF1, OR14A16, LLPH, INPP4B, TSPYL6, RET, GRAMD1A, GDNF, FAM217B, ESYT3, IMPA1, TMEM18, LGALS2, KRT222, SLITRK4, TSPAN6, VMA22, TTC24, PKIA, MSMB, LHFPL5, CYP4F2, KLHL7, OTUD6A, IL6ST, MYRF, NOLC1, ZNF385D, CERS6, RELL1, NBPF10, E2F8, ADGRL2, TMBIM6, CLEC18C, IRX5, MADD, NPM3, PCDHB4, GOLGA6L7, RLBP1, MSX1, ARHGEF15, L1TD1, C1orf162, TTN, ENHO, CCDC86, MUSK, PIK3R1, SH3BGRL2, A1CF, GLOD5, TBC1D13, NEURL3, ENO1, NAV3, NAALADL2, ADCK5, SYDE1, OR10G8, SIK1, ERICH6, HMGA2, DCAF8L2, RSPO3, CLEC1B, PACSIN1, HDHD5, CDKN3, RHPN2, IRAK4, SPDYE1, TRPV1, SCNN1A, MDM4, PSMD8, TMPRSS12, GNB1, ARSD, SH3BGRL, RPL10A, CEMIP2, TIAL1, GOLGA8J, IFNA8, GPRIN2, STMN1, CACNG5, MTNR1A, ATG7, PPAT, HOXD1, NBPF3, CHD1L, CDC23, WWTR1, SPRR2G, AAK1, DPYD, ANKRD40CL, ANKRD62, SEC61G, SPTA1, MECOM, CSGALNACT2, FOXC1, FCMR, MMACHC, SNRPE, HDGF, AQR, POU6F2, PGAP1, HMGCLL1, PARP6, SNURF, POLE, VCF2, PXDC1, GPR171, HEATR1, CCDC13, MGAT1, KLHL29, MYO1A, LOXL3, MAPK14, KDM4C, AMZ2, PABIR3, SLC9A5, IMPDH1, H2BC4, PRMT7, ALG1, MAML1, RBM24, PCSK6, LTB4R2, TAPT1, LYG2, KCNH4, SERINC5, ANXA11, FBXL13, USP17L25, TLE6, SLC6A2, BAIAP2, AMOTL2, NSUN4, PCBD1, B3GNT9, AFG1L, TRIL, TUSC1, MAN2C1, TCEAL5, AICDA, SLC7A10, PFDN2, ANO5, BLM, SMCHD1, CT47A11, CFAP61, NECAB1, INHBC, RTL1, SNTB2, ZNF33A, CCNQ, NR2F1, IHO1, FCRL2, SRPX, ZNF527, UHMK1, FAM199X, KCNJ6, SOAT2, RRAD, PRAMEF14, MAST1, TPM2, ZNF727, ADSL, LTBP3, ZNF878, THRAP3, DOK4, NR5A2, ZNF217, CC2D1B, TFDP2, EOLA2, RASAL1, PLCH2, LEO1, SLBP, HCRTR1, OR4C5, HDAC10, CDIP1, GNAT1, FAM111A, PIGC, PCDHB2, MED12, CAMSAP1, MTMR9, TUBA1C, TRO, TMEM243, SERINC3, SLC35E2B, PCDHGC4, DEPDC5, CARMIL3, CCNL2, ATN1, CCDC141, COASY, PRSS48, PRSS37, FCGR2C, PRSS22, SPAAR, LAPTM5, MYH14, TEKT3, PLAAT5, KIAA1614, GABRA4, THUMPD2, TRPM5, JMJD7-PLA2G4B, MRTFB, HES2, TPM3, TCIM, AURKC, GDF5, OR2Z1, MTR, PLAC9, NOL4, SLC25A6, ELOVL1, ATXN10, C2orf72, PSPN, CTSA, RPL18A, P2RY1, TAF7L, ARMC10, ANGEL2, BBIP1, ZNF586, CST6, ZNF627, IVNS1ABP, MAGT1, TRADD, ITSN2, MYCBP2, UGT1A6, CYBC1, OR4F21, ZNF512B, HSD3B2, LEPR, ZNF443, PHACTR4, GTF2H2C_2, GIGYF1, FAM43A, FAM9B, ZNF208, TRIM37, FOSB, SNRPD1, C1orf35, TECTB, RNPC3, PPP1R42, XPO5, ZNF136, ME3, ARHGEF7, DYDC1, MKS1, MYF6, ZDHHC5, COA8, SYT3, WDR55, ANKRD36C, MAPKAPK3, CYP2B6, MUC2, ZC3H12C, TET3, CHIT1, ATAD5, GPN2, OTOS, P2RX1, SIRT2, FBXL7, ITGAX, ZNF850, MAP4, IQANK1, FAM178B, ATP2B1, POLR3E, MANF, RALGPS2, ZNF331, KCNH6, ZNF730, SLC22A23, SMIM34, MSL3, PGK1, TRABD2A, HELZ2, SREK1IP1, ALDH4A1, UBE2K, HTRA1, EML6, PRKG1, BTBD9, MYT1, MARS2, DPYSL2, TRIM41, HHLA2, TRMT44, KRTAP10-5, TAS2R45, MFAP3, PRMT2, TOMM40L, COL22A1, BEST3, SOX3, KIF13B, SLC16A14, SIX2, ZG16B, ERVFRD-1, KRTAP4-8, SNTG1, DHX57, ZNF195, DIPK2B, SHQ1, PDZD7, OR5F1, GIMAP2, SH2D5, DCAKD, FGF1, BRPF1, OR5L1, FERMT2, RFC2, TNFRSF25, TUBA4A, TRIM67, MAN1B1, GPALPP1, AGAP9, CNNM2, OXR1, ATF7IP2, COL18A1, CA5B, MOS, SLC20A2, PABPC3, MAGEB10, PCDH10, TTC28, IGSF9B, COL14A1, JCAD, GSX1, MAPK15, MED1, PRG3, FREM3, CCNL1, MYSM1, ZNF738, DGKA, TMEM200B, CD22, IL17RA, KANSL2, NSUN6, TMEM252, HPGD, VWA5B1, HPGDS, TBPL1, LYLDT1, CHKB, SLC8A3, NPHP4, GTF3C3, PLAUR, SERPINA3, QSOX1, ARMCX5-GPRASP2, ZNF185, PAPOLA, PRR27, PHKA2, SMG1, PRR5-ARHGAP8, AKAP1, AGPS, ZNF792, C3, GLDC, DPY19L3, GDPD3, IRGQ, GNG8, KRTAP6-3, HNRNPH1, ZNF429, KRTAP2-4, EEFSEC, ITGB2, AKT2, M6PR, NUTM2D, SCN8A, PICALM, SHISA7, TRIM2, NTNG2, CT55, CAMK2A, DMRTB1, ZNF451, MAOB, ZNF85, PRKACB, QRFP, UGCG, ZNF24, UBE2D4, ANKRD18B, RPS19, ABHD2, PGF, SLC4A8, OR8U1, PRMT5, PDIA3, CEP57L1, STK17B, MUC3A, HAPLN3, NGDN, FMC1, BRD3, ZNF638, PDK2, CUL3, C1GALT1, CTSE, AFF3, PRKAR2B, RFT1, ZNF714, TTC29, RNMT, DOC2B, DIS3, CAP1, FOXG1, NBPF15, PBXIP1, RLN1, ADH4, CHD8, CFAP36, DEFB110, SOX2, SPMAP1, FGR, ZSCAN2, FBXO8, LRRC72, TNNI1, CREBZF, CD200R1, FAM24B, TNFRSF17, ZNF814, IPCEF1, MAMDC2, TCEANC2, SPPL3, ZNF605, MTRF1, SLC26A1, MCF2L, SCARA3, TTC9C, NRG2, C10orf120, HDHD3, ABL2, FAAP20, LRFN1, RASSF6, OTULINL, FGD4, ANKHD1, ZNF253, KIF26B, VPS51, OR1E1, ATP5F1A, ATF7IP, CYP4F11, MAPK6, CCDC107, WDFY3, GAK, CNOT2, VSIG8, NDUFAF6, CD2, FCRLA, PPP1R1A, PDE7A, EML1, MAMSTR, DGAT2, ITIH2, UNC80, TXNL4B, AIF1L, POF1B, CEACAM3, IDI2, RSRP1, XPO6, OR10G9, AMT, ACCSL, PRM1, FRYL, COL2A1, ZNF709, CCDC61, L2HGDH, ABLIM1, LRPPRC, COPRS, KCNA3, FRMPD1, ERP29, KIF1B, ZNF254, ZNF248, H2BC8, EDA, SMIM10L2B, SPATA22, OR1J4, POLR3F, HACD1, ETHE1, DISP1, MLKL, VPS53, C22orf23, OR2T10, CHST15, PLIN2, DCTN4, TYK2, KLRG2, UXT, LRRC8E, CEP350, CHST12, MRPL39, BCAS4, UQCC6, MSRB3, ATP5ME, GRAMD1B, ASAH2, GOLGA7, ARL14, ADAMTSL2, ERCC6L2, KCTD8, RPS11, PDHA1, HNRNPU, TEX38, COPS3, COX11, WWC2, RPS6KB1, PDCD2, CLEC2L, TIA1, FGF22, GABARAP, TRIM46, TPD52L2, ZNF493, STARD9, HSPA8, SERHL2, HSPG2, COQ10A, CLEC19A, OR5M11, ACACB, CLDN19, SPCS1, KLHL15, ZXDC, RHEBL1, IDH3B, GLMP, PKD2L2, TIE1, MAPK1IP1L, IYD, SLC25A18, SMAD9, SIRAL2, KIR3DL3, SUSD3, PRDM16, REG4, KLHL12, FEZ2, ARHGAP32, DCAF4L2, ZKSCAN1, EIF3K, RORA, PLAGL2, CHRD, ADARB1, FKBP5, HSPA1L, S100B, FOXB1, SLFN14, DOCK9, PTPRZ1, CADPS2, PDE4DIP, BORCS8, KPNA5, PDE5A, PLP2, SPG11, CD72, RYR3, RESP18, IL13RA1, SFTPB, PRAMEF26, AGO1, ACOXL, NRP1, CDH24, SLC13A2, LYNX1, IL3RA, PBX3, SAP30BP, ZNF550, UBE3B, OR10J5, ZNF577, OR2C3, SRCIN1, UBXN7, HRH3, NLRC4, TNS1, PTGS1, CPTP, TRIM56, CADM4, IKZF1, PLA2G3, SLC35A3, ZNF490, SLC28A1, COL4A6, SLC17A5, ABHD17B, TMEM26, RPS26, CASS4, SAP25, ANXA2, JAK3, FCER1A, C1QTNF9, ATP1A1, POMGNT2, SCGB3A2, ZNF93, GRIK5, PSMD9, EPPK1, PANK3, GOLGA8R, SAXO5, C6orf58, LDHA, OR4C15, GFRA1, SNX3, RASSF10, BOLA2-SMG1P6, LRIT1, GCFC2, GIMAP5, DCT, C3orf49, LRRC37A2, ITGA4, NEK5, S1PR1, CYP2A13, RPRD2, PMP2, SCAND3, SPSB3, TMEM168, LGALS16, ZNF394, SLC12A5, PPFIA1, TNNT1, G3BP2, DEFB127, JARID2, TPH2, TMED3, ZBTB6, IFT74, NFU1, KRT17, TRIM36, PSMG2, ZSWIM4, CRP, TDRD1, TTLL4, CALCRL, UBC, LRP3, H1-4, RASGRP1, NDEL1, GGCT, CCDC69, SNRNP200, LOC647264, MEGF6, CDC73, DNAAF19, MUC7, GFRA3, LAPTM4B, PIGU, RNF17, PIK3CA, IRGC, VAMP3, FIG4, CCDC187, STK36, CR2, TSTD2, RASSF2, PNMA5, PPARG, E2F7, CARD8, SGSM2, SELENOI, NAP1L4, PARP8, RABEP2, KRTAP20-1, CNGA4, PRAME, HINFP, HOXA2, SIRPB2, RTBDN, SIGLECL1, RABGAP1, DLK1, EXOC3L1, ADIPOQ, TSSK4, MTMR8, CRYBB3, WDR17, S100A7A, PQBP1, RGS13, RBAK, MGAM2, CIDEC, BAG4, C10orf143, PXN, ABCC5, SPAG1, THEM4, KMT5A, FIGNL2, SPPL2A, FCGR2A, SRSF12, IMMT, SERTAD3, HEXD, KICS2, PRSS50, DPY19L2, ZNF880, CNTRL, HNRNPA3, KRT6C, HSD11B1L, FNTB, ARHGAP4, POM121L2, GMCL2, C9orf50, FAM162B, CHMP7, GLRB, MDH1B, DLX2, KMT2A, CRYBB2, OR11H12, TAGLN, NME9, MAP2K1, CLK1, RER1, PCDHGA2, CYP2E1, S1PR3, MEIS2, PCYT2, SPATA1, WDR83OS, DR1, CNTNAP5, TXNDC8, ZNF518A, PADI2, TYW1, ZNF675, PDCL2, RPL29, CCDC197, RACK1, POLR1G, NDUFA1, ACOT12, KLHDC8A, ZNF728, OR4C45, TTC12, PTPRC, FXN, SOX13, CDYL, EXOG, TLE1, DCC, HJURP, C18orf54, SPHKAP, DDX10, CHORDC1, DYRK1B, HSPA12A, GRIN2D, TCL1A, NFASC, GGT7, KDM5C, TOMM40, FBXL2, PHF20L1, ZNF641
Column: 41440_2025_2164_MOESM3_ESM.xlsx-6_TWAS_sysBP_Twin_pair-GeneSymbol

Genes (1462): IL1RAPL1, GABPB1, TMBIM4, GOLGA7, FCN3, DVL3, GGPS1, PLP1, SERPINB13, OR10R2, WASHC2C, TEX38, PKN2, EIF4G2, ARF3, SEC14L3, PNRC1, NT5E, COL19A1, LYRM4, SEPTIN6, ANKRD36, KCNK7, CGNL1, PCDHB9, NFKBID, MAGEC1, RWDD1, SPACA3, CHRNA10, POLR2F, SPATA1, CHODL, MKS1, NSUN5, NME5, RBM25, TPR, CLOCK, WWOX, ZNF684, MAP3K15, FAM78A, ZSWIM4, SNX29, AVPI1, SPEG, BMP1, RNF130, ZNF726, PCDHA11, ASB9, MBIP, AHNAK, PSRC1, NPIPB9, MAML3, COL17A1, UBASH3A, DCBLD2, LRCH3, TPM3, RPL34, ORM2, NSRP1, ERC2, FAM3C, PROKR2, UBE3B, DRC11, SPATA7, PDE1A, KCTD7, DGKA, SMIM7, RNPC3, LYRM2, CBLC, FRRS1L, USP17L7, SLC20A2, CD84, SDR16C5, TMEM50A, ANKRD44, MMP2, PMFBP1, SREBF1, CFAP157, FABP3, KXD1, IP6K2, UTRN, STAC2, LUC7L3, ZNF287, EEF2KMT, POTEB3, UACA, SLBP, F5, COX7C, CDRT15L2, GP1BA, ITSN2, ATF6B, TM6SF1, AAK1, SPATA6, NSDHL, VN1R3, TRPC5, TP53INP1, GSK3B, GOLGA8M, FBXL4, ZNF292, F8A2, D2HGDH, DDX17, CNTRL, CD72, USP17L1, USH2A, VSIG8, TNFRSF10A, CSNK2A1, FXYD4, ME1, PCBP1, SERPINA5, ACBD7, OR2C1, RACK1, SEMA5B, HROB, C9orf153, TEKT1, ZNF416, LRP4, ASB8, ZFC3H1, RIMKLB, SMC5, PABPC3, STRIT1, CYP2C8, H1-4, SLC28A1, SCAND3, TBR1, DBN1, SFN, RTL5, EDEM3, KIF14, EIF2S2, CENPP, AFF3, GUF1, DIP2C, SPIN3, TAS2R19, VEZF1, SPATA21, SLC44A2, MBTD1, CNR2, WDR83OS, LGALS2, CIMIP1, C2CD2L, SYNGR1, SMCHD1, RBM4, TRIB2, ANO1, CLXN, MTHFD1L, SAA4, TMEM35A, E2F7, NPIPA5, EVC, HDHD3, NEUROD6, MAST3, C10orf88, TM4SF19, RABGAP1L, HGS, POTEM, ZC3H12B, GPAT2, DPF3, TXNDC17, RSPH14, IGLL5, DDHD2, ZNF154, ST6GALNAC3, CCZ1B, ZFP42, PIGBOS1, CDHR3, ANAPC1, DNAH12, TPD52L3, OSBPL6, ASPNAT, PCDH11X, CAMKK1, IGSF8, ITGB6, AMBRA1, ZNF438, NPS, ANTXR2, ARHGEF39, ARHGAP42, KIF9, CHCHD4, MYSM1, AGAP9, ZNF804B, LTBP1, RALGPS2, SPRR4, LAPTM5, CRCP, UBE3C, N4BP2L1, ITIH6, MEIS2, EVI2B, FZD4, NDUFB1, HNRNPLL, NOP2, COL4A2, ZNF727, TFG, OR7G1, P2RX5, NUTF2, COLEC11, TUBA1A, EIF2B3, FAM135A, MARS1, MT-ATP6, SLAIN2, ZNF250, SLC39A14, TDRD1, TSSK1B, OR8U8, ZBTB12, XXYLT1, TIAL1, TIMM8B, FOXRED2, JHY, STK4, TFB1M, ZNF709, WNK1, PRELID1, MAP3K20, GATB, ZMYM5, ANKRD11, PDK2, SIRPB2, PLAA, ANKS1B, PAX2, NUF2, CBX7, MGAT5B, SPHKAP, MED9, ZNF880, TEX51, OR7D4, FAM163B, IFT80, MYNN, CORO1A, RBM12, LCK, C1orf210, ZFYVE28, NHLH2, HVCN1, EOLA1, NDUFS4, DGKZ, BAIAP2, GCNT2, MYO3B, VAMP1, KDM5B, TRAPPC11, ADGRB2, RASGEF1C, SARDH, EEFSEC, PCDH1, FKBP9, KCNB1, FBXO3, ACY1, AHSP, PUM2, CLCC1, APOBEC3F, RPL18A, LAMA1, CLDN7, GSTM1, H1-2, XPO5, KIF13B, GPSM1, SEMA6B, CDC42EP3, SMAD4, MAPK8IP2, ZBED4, LILRA5, MAGEB5, H2BC14, TTC17, PPM1N, PPP1CC, OXR1, TUBB2A, UCP1, LYLDT1, CCNE2, KGD4, TBC1D22A, HS3ST5, CRB2, IGFALS, MAP2, CSTA, PIK3R5, SPX, LRAT, SLC17A8, ALDH2, GLIS2, SPTY2D1, ARHGEF10L, KLHL15, DAPL1, ABHD3, PLP2, TYW1, HLA-A, TGIF2LY, CLASP1, PLEKHA5, FNDC1, TAF1L, NPY4R, UROC1, KRTAP13-2, VWA5B1, CCDC197, SNRPE, OLFML1, DRC8, MYLK2, RPS6KA3, TZMP1, DRAM1, ANO10, MUC19, ATP5F1B, ACVRL1, SNRPG, WASHC4, TMA7, FGF7, SLC2A5, UBE3A, CECR2, RNF157, SHC3, MLF1, RNF103, PISD, TMEM101, CDS1, NKTR, GUCY2D, OR2AG1, FAM135B, ORC5, ACAA2, NUDT10, ACACB, ULBP1, DPCD, COX6C, SLC16A4, MMP26, TUBA1C, TMCO5A, CCDC149, PEX3, TAS2R45, BAGE, P2RY10, APP, UHRF2, TCF12, KMT5B, RNMT, COL11A2, HECTD2, PUDP, BANP, SPINK6, RNFT2, E2F8, FCHSD2, PDRG1, DLGAP2, CLPP, CD300E, HNRNPA3, RAP1GDS1, CITED1, CATSPER4, MAP4, UFD1, SIPA1L1, TRABD2A, NUP58, FBXO11, KLHL22, OR51G2, TNFRSF13B, NAP1L3, TAS2R30, PTRHD1, ARHGAP15, DOCK8, DDX52, POM121L2, ARHGEF18, BARHL1, CXADR, SLC35E2B, CD226, OR51E2, BTN2A1, RAB8A, RDM1, ZNF487, RELCH, YIPF4, AVP, ZNF248, SPATA2L, TAF5, TIAM2, FASN, TLK1, PLAGL1, TMED7-TICAM2, RMI2, SDHC, PPM1K, AKR1C8, HYKK, PQBP1, ADGRL1, APTX, LEFTY2, PROSER3, RGS4, PRR23B, TARS2, CBLN2, CRYAB, FAM120A, NXPH4, ATOH8, SLC17A5, VSTM2B, GAL3ST1, PHF14, ZNF331, PCDHB14, MSI2, FAM24A, EMSY, CDK13, RFX5, TUBB, OR2T4, FNDC3B, UTP23, CDC27, SYNGR3, ZNF148, TMEM165, NT5C2, OSCP1, CRISPLD1, SH3TC1, SBF1, MESP1, MRGPRX2, NUDT16, DLG1, TEC, RBM15, TRIM38, ZDHHC11B, TAPT1, ZNF732, ZNF821, MSI1, RBMX, ZFHX3, KIR2DS2, CDYL, LACTB2, PCNX4, FXYD5, CRACR2B, LMF2, PLIN4, STK38L, TUFT1, ACTL6B, SLF2, PMVK, MUC2, CSRNP1, TMPPE, POLR2E, ABLIM2, PRDX3, PLAC8, TCEAL4, HTR3C, ZNF235, PARP1, ATP6V1E2, PBLD, MTMR10, P2RX6, IPCEF1, CEP76, KRT78, MARS2, BTD, TBC1D1, TWF2, LCE2C, KANK4, TRIM10, MRPL38, CHFR, PIANP, PPP1CA, TAF15, POTEJ, PRAMEF14, CYTH4, MTRF1, PAFAH1B1, ZDHHC8, EPX, DNAI1, CCND3, MANSC4, MREG, XPNPEP2, DRC12, MFAP4, NUMBL, ST3GAL1, HDAC11, REEP2, ZAR1, DUS4L, SERPINA1, MOB3B, XKR7, OR4K2, C10orf105, ZNF85, CCN6, CXCL8, ZNF543, RBM26, METTL2A, TMEM176A, MT-ND4L, ELFN2, PCDHB8, MOS, CEP95, CAPRIN2, LRRC74A, CRYBA2, SRSF5, MRPL21, EFCAB5, AKNAD1, ICAM4, EML4, ERH, CRMP1, CD1E, CACNA2D2, SLC39A9, SEMA3A, ACADSB, RBMY1F, SESN1, MS4A15, CACNG1, MMEL1, CIMIP2A, AGBL4, ADH6, SLC35F5, PAGE2, CEMIP2, NRSN1, KCNK10, MAPK8IP3, B3GNT3, GPR50, SCN8A, PAGR1, KPLCE, NPIPB15, WDR24, TAOK1, ENPP3, NMB, OR2M5, RBKS, NR6A1, DTD1, PMPCB, KAT7, MANEA, LYPD5, NGRN, GOLM2, BIVM-ERCC5, XPOT, H1-6, PGAP3, SLC5A12, SEZ6, SERPINB2, TCAF1, SEMA5A, NCK2, IL16, IQCN, SLAMF6, ZNF385C, RFXAP, PRPS1, VWF, MRPL30, ABCC10, MRPL19, CPT1C, RIT1, ATAD3C, AGFG1, GRPEL1, TMED4, DEFB129, MFGE8, MIA3, VPS13B, SORBS1, TCF25, TMEM232, PON2, INPP4B, ATP8B2, LIPM, NCR1, PRPF38B, ZNF541, PSMD14, PLCL1, CBR3, RASL10A, CFAP144, LITAF, KLC4, BLOC1S1, REELD1, UMOD, IFNL2, ZNG1E, DYNLRB1, ASPSCR1, HSF1, TDRD3, LIPN, ST8SIA3, TUG1, DCTN5, SLC27A3, EBF3, USPL1, SERINC3, ANKRD20A1, ZNF461, SAP25, TAS2R60, PDZD7, BFSP1, GNAL, ZNF675, TCEAL6, GULP1, ATP1A4, ANKLE2, PIP4P1, ZSCAN23, FATE1, NPIPB12, SSMEM1, IKZF1, TTC14, TRIP12, IL15RA, DECR2, WASF1, STMND1, ALPK3, SRSF2, CERS3, ANKLE1, PRG4, CDKAL1, RUVBL1, GLS, SFMBT2, GSTT4, ACOXL, KBTBD3, PLA2R1, DORIP1, WDR33, GSTCD, ADGRA3, NDUFA6, ENTHD1, PHF12, FAM47C, PDE7A, OSMR, ZNF319, SENP6, SPDYE4, GBA2, NSUN6, AGXT, EPS15, UQCC3, AEN, NPM3, CD86, CEP350, BAIAP2L1, EFCAB11, TIA1, RRH, AHI1, EPHA5, IL11RA, RAC2, PFDN5, RBBP4, FUT8, DENND1B, HMGB3, KIF6, COG4, NCAPH2, CRIP3, GOLGA6L10, NR2F2, PPP1R14D, KITLG, BMPR2, PRDM5, MRPL48, NUTM2G, VSIG4, PRPF3, ADAM28, SEMA6D, KLHDC4, CFAP45, MED12L, TSPAN15, TCEAL5, C1orf146, UBE2Z, HOGA1, ADAMTS20, FAM186B, ABCB9, MYB, PSMC2, ANKHD1, ZMAT4, ANKRD36B, CENPV, STAG3, SLC37A1, OR1J2, TMEM106A, CPTP, IFT52, MRPS18C, NCKAP5, ATM, DCDC2C, MCM9, PRAMEF15, TMEM168, ZP4, CCDC122, ERCC6L2, COX16, COQ10B, ZKSCAN1, SLC37A2, HHLA2, IFIT1B, MECOM, PIAS1, EBF1, STAM, ZNF577, CIMIP4, GLIPR1L1, ERMARD, PPP1R42, LYRM7, SHPRH, SPOP, TMSB4X, ZNF518A, FMN2, PODXL2, TMEM44, TNXB, PTPDC1, EDRF1, CKMT2, PPP2R2D, CTAGE1, OTOP3, GMPS, KCP, ANO5, ZNF638, EML5, DZIP1L, ZNF217, SUGT1, AKAP10, TRPM7, CACNA1B, ZNF420, ZBTB22, TMEM178B, DEGS2, ENY2, KCNJ18, AP3M1, CCDC186, ETNK1, ANKRD55, LDLRAP1, RPS17, TAF5L, CAMK2A, UEVLD, VDR, FBLIM1, SLC71A1, OR51Q1, KALRN, CAMTA2, PPP1R21, ZFAND4, GABARAP, DEAF1, QRSL1, TMEM8B, MRPS34, ARL10, OLFML2B, TRMT44, FCMR, TRA2B, KCNJ1, PSD3, MRPL34, SOAT2, RIMS3, CFAP300, MTA3, ZNF185, RPS2, LASP1, FXYD2, F7, FGF21, JPH1, USP45, CCDC71, CFAP61, RUNX1, SERGEF, OLIG1, AMPH, RPL29, ANKRD18A, CLEC19A, PAGE2B, ST7, CFAP184, CSNK2A2IP, NAAA, FOXK2, STX1B, RSRP1, GARIN5A, RFX3, AGO1, TEX26, SLC18A2, ZNF888, TRIM50, MYBPC2, GALNT15, PSG8, CNTN6, LMBR1, SIT1, RFX8, DYNC1LI2, MESP2, ZNF451, SP140, EPHA1, MTMR3, POU2AF1, KRTAP4-2, DNAJB4, FTL, KCTD1, METRN, MGST2, MSANTD2, IBSP, ZBTB44, BCAM, CDH5, S100A8, CDKL2, SMG1, DEDD2, PLEKHG6, MICAL2, VAMP4, ZNF367, HOXA6, LRRC20, SCP2, ARHGEF40, ZFAT, TASOR2, NOL4L, ZFR, COL4A6, SNX9, TM2D2, ZNF567, HS6ST1, CD2BP2, STOX2, ELN, RASGRP2, ARF1, LGMN, FXN, CCSER2, PCGF3, MAST2, NHLRC1, ANKRD36C, MAMSTR, MFAP3, SNX32, RFX2, ACAT1, CCDC158, BRI3BP, GRID1, CACNG7, RNF182, ATP4A, CNTD1, ZMYND15, SFTPA1, ZNF841, LHX4, ANKRD35, METTL21A, NCOA3, CBLB, THRB, HIVEP3, LANCL1, RAB36, DDX11, KRTAP5-10, POTEF, NFASC, RAD1, HTRA1, SUN1, NFIA, TRMT13, RNF38, LSM3, ASGR2, TRIM39, LRRCC1, CFAP74, IL18BP, SACK1G, CTSZ, PTH1R, KDM1A, POLE4, SLC22A23, PSPN, RCAN2, LRRC75A, CATSPERH, ZNF512, ESYT3, HMBOX1, CD300LB, ZC3H18, MDM4, SHTN1, PFKFB3, PKDCC, TOMM5, ZNF253, ZSCAN30, RPL31, EFHC2, RPL26L1, TRAF3IP3, MST1, C1orf167, PER3, ZDHHC15, TRIM14, EFCAB8, PDE4A, CRISPLD2, TMEM119, PGRMC2, POU6F2, TUBA4A, RSPH4A, ZNF805, CLRN1, CAMK2D, CABP4, TENM3, SNX31, VAT1, SMO, AZI2, TAS2R42, MBNL2, OSR1, FBXL2, RPL23, ANHX, GSDMB, IQCM, MT-ND5, PLPP5, TAS2R46, GPD2, OMG, MPZL2, SNED1, TTN, SLC19A3, GPATCH1, FTCDNL1, POFUT1, TF, NSD3, ROBO2, ZNF485, PLB1, CDCA5, CYP2C9, ZNF428, PRR5-ARHGAP8, CIITA, NECAP2, MROH8, FPR3, TIPE2, TMEM121B, SEC24A, UPF3B, TSPAN32, GPR42, PARP8, CFAP46, ATG9B, COPG2, ZNF705A, PIP5K1B, HOXB6, TPTE2, SEC22A, FBXO31, RHOH, NCOR1, BSX, GRID2IP, LRRC8C, DNAH2, MYRIP, DGKI, PTH2R, SNRNP35, SLC39A2, CD180, UQCRB, ZFTRAF1, RASSF2, USP37, MAP6D1, DMAC1, FBRS, SPIN4, CNTNAP3B, VAMP3, KCNH7, CD93, FAM174B, KCNE5, BRWD1, SNTA1, BHLHE22, PRSS33, FBXL20, TTC29, MLANA, SAMD7, RHOB, CFAP99, DDRGK1, GCFC2, ACTG1, PTGES, NIBAN3, ZNF354B, CTCF, ENKD1, LATS1, MASP1, AFAP1L1, MYH14, CDH3, CASP14, RGS22, C20orf173, RNF41, B3GNT9, TUBB4B, SPATA13, DR1, CAMKMT, PLIN2, HOXA9, SFRP4, ZNF714, FOXL1, CFAP298-TCP10L, UQCC5, PLSCR2, DPF1, NCR3LG1, CACNA1A, HK2, SH3KBP1, SUGP2, EIF3C, NDUFB3, ATP9B, MCTS1, NECTIN4, CORO2B, CEP152, OR1L6, GPRC5B, RCL1, GZMA, UXT, CTSE, RIMKLA, ATP6V0B, MAP6, DEMA1, BTNL8, HEATR5A, SMC1A, E2F6, LTN1, WIPF1, IGLL1, TVP23B, DRAXIN, ITGA11, TMEM132A, ITGA6, CHD9, DECR1, MS4A4A, CD200R1, ZSCAN1, SCAMP1, HAS1, C17orf67, ERG, MSANTD1, ADGRL3, SMG7, DHRS11, TBC1D25, TMEM179, SH3BGRL3, CHD1, ARSB, BCAS4, PSMD8, OR7G3, STXBP4, EMP2, CSNK2A2, PLAU, CDCA7L, PABIR3, OR8G5, NUBP2, THEM4, MED1, RPL41, TMEM201, CEP85L, FBXL13, ADCYAP1R1, TSR2, BLNK, PI4KA, CDK12, PGM1, VIP, OR9G1, ZNF417, TRADD, RIPOR2, SSR2, ZNF443, ZC3H11A, SNAPC1, THOC1, NUTM2D, CD53, ERICH5, HS1BP3, CNOT7, HNRNPK, ORM1, CLCN6, C1GALT1, TLE1, STT3B, ZNF566, COX7A2L, PDE4DIP, CCNL1, ANXA3, TESPA1, SUSD4, KRT71, CES5A, ITGA4, AKAP9, PIK3C2B, LIMS3, ANKRD63, NUGGC, FGFR1, ZBED1, KDM6B, LDAH, TMEM47, NFATC3, PCSK2, ANLN, SOWAHC, OAZ2, SLC22A7, ARMC8, CMKLR1, WDR5, SLC16A10, TRPS1, EIF3D, RBM39, RAB30, SLIRP, ABCA1, HCCS, ITLN1, DNAAF5, ZCCHC7, ARHGEF2, DOCK9, CLEC2B, OTUB1, MGAT4D, C12orf56, IL17A, PTMA, RORB, PLEKHB2, GPR35, ARFGEF3, PRB3, DNAI4, DMTF1, PLA2G3, MTAP, MTPN, KISS1R, SF1, APPL2, STK17B, CD70, CUL3, IFNA8, CLEC16A, RABGEF1, SDAD1, DCLK1, POPDC1, RPA4, ENHO, CTSG, ABRAXAS2, HOXA10, BTBD16, ABHD17A, IDUA, MLLT3, NR0B2, SERP2, CSNK2B, IARS1, ELF2, SNAP91, CDHR4, CACNA1E, NTF3, ARHGAP6, SELENOI, TMEM244, CASS4, C2orf92, TP53, NPEPL1, ZBTB47, MLX, CHURC1, MIF, LAT, SIGLEC5, FAM185A, DDX5, TTC7A, PIAS4, UBAP2, PPP1R12B, GTF2E2, CD300LD, MAGEA2B, OTOGL, CAB39L, RPL39, SPG7, ATXN7L1, MITF, GEMIN6, MRPL27, FAM162B, NALF2, KCNRG, RNF39, THUMPD2, SLC2A11, CYP39A1, MAPRE2, ZBTB25, TMPRSS2, ELF1, ZNF112, BRDT, ZNF254, IL6ST, SRSF11, CD82, ADD1, PMS2, FMO1, KRTAP5-5, ANXA7, MAS1L, ELSPBP1, TMEM229B, TRIOBP, GAD2
Column: 41440_2025_2164_MOESM4_ESM.xlsx-13_TWAS_H_140_90_Individual-GeneSymbol

Paper: PMC11972964 (part 4 of 7)
